Paper: PMC9911399
Gene lists read by software from the paper's tables and supplementary files (Rummagene). Names were converted to human gene symbols, whatever the organism studied; row order is not kept.

Column: 41467_2023_36394_MOESM4_ESM.xlsx-Figure_S6b-factor1
Genes (16): CD4, GPANK1, C5, C3, C4A, C6, TWF1, C6orf47, PRB3, MSH5, SLC25A5, C2, CLIC1, C7, CD1A, BAG6
